Gene lists read by software from the paper's tables and supplementary files (Rummagene). Names were converted to human gene symbols, whatever the organism studied; row order is not kept.

Genes (10): F3 F12 F7 F8 F11 F5 F9 ATP5PF F10 F2
Column: 41598_2021_Article_98978.nxml--ID; 41598_2021_Article_98978.nxml--Functions
Caption: and 20 runs for stability. The result of the experimentation is listed in Table **7**  Comparison of best, worst, mean, median and standard deviation (stdev) values for EOSA, ABC, WOA, PSO, and GA metaheuristic algorithms using the classical benchmark and IEEE CEC functions over 500 epochs and 100 population sizeF1WorstMeanMedianStdevF2F3F4F5F6F7F8F9F10F11F12F13F14F15

Paper: PMC8497552
